Gene lists read by software from the paper's tables and supplementary files (Rummagene). Names were converted to human gene symbols, whatever the organism studied; row order is not kept.

Genes (21): ACE2, ADGRG1, BCAN, BMPER, CA14, CD302, CD80, CHI3L1, CSF1, FURIN, GDF15, HPGDS, IL4R, LRRN1, NPPB, OMG, PIGR, SMOC1, TGFA, THBS2, YAP1
Column: 12967_2024_6006_MOESM8_ESM.xlsx-sheet1-Additional_file_8_Proteins_associated_with_both_epilepsy_and_5_brain_disorders

Paper: PMC11687061
